Paper: PMC5792724
Source: Rummagene, which extracts columns of genes from supplementary tables. Genes are given as human symbols even where the study used another organism, and not in the table's order.

Column: TCA-9-253.nxml--Gene_title
Caption: GO analysis of the **1**  Genes associated with proliferation, apoptosis, cell cycle, and transcriptionBeclin 1, autophagy relatedCOL8A2ESR2KRASPYYSLC25A27Death‐associated protein kinase 2Cytoskeleton associated protein 2MPHOSPH8NFATC1PLK5RBL1SRCActivating transcription factor 2FOXC2KLF14PAX8RUNX1T1ZNF583
Genes (14): FOXC2 RUNX1T1 PYY PLK5 PAX8 RBL1 KLF14 SLC25A27 MPHOSPH8 SRC ESR2 COL8A2 NFATC1 ZNF583

Column: TCA-9-253-s001.xls-sheet1-Unnamed_3
Caption: nucleic acid binding, proteolysis, signal transduction, and ion transmembrane transport regulation, among others (Table **S1**)  Table S1 Genes associated with various functions  Click here for additional data file
Genes (72): DAPK2 CBARP KALRN PYY PLIN5 TTN NCR1 C14orf180 RAB7A NFATC1 BECN1 COL8A2 PLK5 FOXC2 CABP2 ESR2 OR13C4 DCUN1D5 RPGRIP1L TAPT1 KRAS SPATA19 RUBCNL GRK4 TMEM26 FCGR2A SPHKAP SLC25A27 KRT6B DOK6 FAM184A RBL1 ATF2 RALGPS1 WDR19 KLF14 FGFR1OP2 LTN1 C11orf87 SCEL SRC MPHOSPH8 GRIK5 CC2D2A KCND3 RANBP3L CYP2B6 MMP21 ARL11 KCNJ1 CCDC158 FGF16 KCNIP3 DSCAM PLB1 MYH7B ZNF583 PAX8 TSLIG3B MYO18B ACSM2A MYBPC2 MAGI1 ATP13A5 NCKAP5L RUNX1T1 MRAS CACNA1E LIX1 PFKFB2 OR5I1 CLNK
